Paper: PMC8483546
Source: Rummagene, which extracts columns of genes from supplementary tables. Genes are given as human symbols even where the study used another organism, and not in the table's order.

Column: JAH3-10-e018876.nxml--Primer_Gene_Name
Genes (8): GAPDH TBP ADRB1 COL1A1 POSTN TCF21 ACTA2 ADRB2
